Paper: PMC10728238
Gene lists read by software from the paper's tables and supplementary files (Rummagene). Names were converted to human gene symbols, whatever the organism studied; row order is not kept.

Column: 467_2023_Article_6039.nxml--Gene
Caption: model diseases, or patient-derived cells can be reprogrammed to have pluripotent features [38] (Table **2**)  iPSC-derived organoid or tubuloid models in pediatric genetic kidney diseasesPKHD1IFT140CTNSWT1, HNF1β, GLI3, COL4A3NOS1APNPHS1
Genes (5): PKHD1 CTNS NPHS1 IFT140 NOS1AP
